Gene lists read by software from the paper's tables and supplementary files (Rummagene). Names were converted to human gene symbols, whatever the organism studied; row order is not kept.

Genes (10): BTLA, TNFRSF4, ENTPD1, CD69, CD4, CD8A, ITGAE, HAVCR2, CCR7, TIGIT
Column: DataSheet2.pdf-0-Unnamed_0

Paper: PMC12665918
